Paper: PMC4897952
Source: Rummagene, which extracts columns of genes from supplementary tables. Genes are given as human symbols even where the study used another organism, and not in the table's order.

Column: 12929_2016_Article_265.nxml--Gene_symbol
Caption: significantly altered miRNAs that involved in predicted miRNA-target mRNAs pairs was shown in Fig. **4**  Top 10 most significantly correlated miRNA-mRNA pairsEZH2DVL2TRIM24ARRDC3NNATVEZF1BTG1
Genes (29): SAMSN1, CXADR, ERG, CBR1, SUMO3, AGPAT3, OLIG2, GET1, IFNAR1, ADARB1, OLIG1, SMIM11, S100B, GATD3, SYNJ1, APP, TMEM50B, C2CD2, NCAM2, TIAM1, PCP4, PIGP, HLCS, PDXK, BRWD1, SH3BGR, PTTG1IP, MX1, PSMG1

Column: 12929_2016_Article_265.nxml--Predicated_target
Caption: significantly altered miRNAs that involved in predicted miRNA-target mRNAs pairs was shown in Fig. **4**  Top 10 most significantly correlated miRNA-mRNA pairsEZH2DVL2TRIM24ARRDC3NNATVEZF1BTG1
Genes (7): DVL2, VEZF1, NNAT, ARRDC3, BTG1, TRIM24, EZH2
